Paper: PMC11508054
Source: Rummagene, which extracts columns of genes from supplementary tables. Genes are given as human symbols even where the study used another organism, and not in the table's order.

Column: pone.0312071.s001.xlsx-CGGA_immune_related_metagene-gene_name; pone.0312071.s003.xlsx-immune_infiltration_in_CGGA-gene_name
Genes (103): SIRPG FCGR3B RALGPS2 RASSF4 CXCR1 PI3 FCRL5 TNFRSF10C CYP4F3 CA4 TLE3 PTGDR KLRC2 CLIC2 FCRLA GNLY MS4A1 SNX22 KYNU CTLA4 DTX1 DOCK5 SLC26A8 PAX5 CLEC7A CD79A SLC19A1 EBF1 BANK1 BEST1 KCNJ15 FPR3 CD28 CD8A KIF13A FCAR FCRL3 CLEC10A THEMIS FLT3LG FGFBP2 VPREB3 DGAT2 HAL EOMES MAL PLXNC1 PBX4 SKAP2 CD22 CSF3R PLIN5 STEAP4 IGLL5 KLRC4-KLRK1 KLHL14 ABHD5 SLC25A37 CMTM2 ABTB1 LRG1 SH2D1B TRAT1 CSF1R CD19 PISD KLRC3 CD6 KLRD1 NPL REPS2 CD160 IRAK3 ABCB4 NHSL2 TNFRSF25 SLC12A6 CD3D ICOS PHOSPHO1 TFEC TGM3 LRRC4 TECPR2 FPR1 PROK2 MEGF9 ARHGAP26 CD5 STAP1 CD79B DHX34 CD3G PLA2G7 CPNE5 BTNL8 ADAP2 CKAP2 KLRC4 CD1E CD8B ALPL CXCR2

Column: pone.0312071.s001.xlsx-TCGA_immune_related_metagene-gene_name; pone.0312071.s003.xlsx-immune_infiltration_in_TCGA-gene_name
Genes (114): CSF3R CEACAM3 LRG1 PISD CD5 SLC19A1 STEAP4 BTNL8 KLHL14 CD160 PROK2 KIR2DL1 CD1A KLRC4 ADAP2 TECPR2 KCNJ15 ABCB4 CLEC7A KIR3DL1 CLIC2 THEMIS CPNE5 TGM3 CKAP2 VPREB3 KIR2DL3 PLXNC1 STAP1 CLEC10A TNFRSF25 RASSF4 CTLA4 KYNU FCRL5 TNFRSF10C PTGDR CYP4F3 CD22 DTX1 RALGPS2 LRRC4 MS4A1 ORM1 CMTM2 CD1B FCRL2 KIF13A TLE3 FCAR CD79A DOCK5 TRAT1 NCR1 CA4 SLC26A8 BEST1 SNX22 ABTB1 ICOS CD8B CD3G REPS2 EOMES CSF1R FLT3LG IRAK3 ALPL PAX5 ARHGAP26 PBX4 FCRLA FGFBP2 DHX34 PLA2G7 SLC25A37 KIR2DL4 PHOSPHO1 KIR3DL2 HAL CD79B SH2D1B CXCR1 SIRPG SLC12A6 MAL KLRD1 PI3 FPR3 EBF1 DGAT2 CD19 CD28 NHSL2 KLRC2 CR2 KLRC3 CD6 FCRL3 CD8A CXCR2 FPR1 SKAP2 ABHD5 NPL GNLY FCGR3B TFEC PLIN5 MEGF9 CD3D CD1E BANK1 FCRL1

Column: pone.0312071.s002.xlsx-DEGs_in_TCGA-IMA
Genes (121): TFEC ICOS TLE3 HAVCR2 ARHGAP26 PHOSPHO1 CD14 PBX4 CXCR1 FCAR MSR1 EOMES KLRC2 HAL BTNL8 SLC12A6 STEAP4 FGFBP2 MEGF9 CD6 CD79A DHX34 CD79B SIRPG PTGDR KYNU SH2D1B MS4A1 FPR1 MAL KLRC4 LAG3 PLIN5 CXCR2 VPREB3 CD160 ABTB1 FLT3LG FCRL3 FCRLA ABHD5 RASSF4 RALGPS2 CD19 PLA2G7 CA4 TRAT1 ITGAM ALPL EBF1 SLC19A1 NHSL2 CKAP2 KCNJ15 PLXNC1 CCR7 CD8B CYP4F3 KLRD1 LRRC4 TNFRSF25 ADAP2 PI3 DOCK5 CD28 THEMIS FPR3 CPNE5 LRG1 CD8A BEST1 SKAP2 ABCB4 KLRC3 SLC25A37 PDCD1 NPL CD274 TGM3 SLC26A8 CD68 KLHL14 SNX22 FCRL5 CLEC7A CD3G IDO1 CMTM2 CD276 TECPR2 PAX5 CTLA4 GNLY FCGR1A AIF1 PROK2 FCGR3B PTPRC STAP1 CD1E KIF13A DGAT2 CSF1R DTX1 FOXP3 TNFRSF10C CD22 CD3D BANK1 IL2RA CD4 MRC1 CSF3R CLEC10A CD5 CD163 LGALS9 PISD REPS2 IRAK3 CLIC2

Column: pone.0312071.s002.xlsx-DEGs_in_TCGA-IMB
Genes (50): CTIF PLSCR1 FAIM2 GPR65 FSTL1 TUB PDZD4 TNFRSF12A MSN MTA3 CACNG2 SGSM1 GABBR1 HDAC4 MCUB CPEB3 MYO1G TNFAIP8 JPH3 MADD S100A4 RAC2 MSR1 IFI30 CLIC1 RUNDC3A KCNIP2 POU6F1 CSMD3 NIBAN1 NAP1L3 CASP8 USP11 AMER3 ALDH5A1 FCGR2C CASP4 ANXA1 ADPRH CRY2 ATP6V1G2 CRTC1 S100A11 PRLHR TEF PLBD1 PDPN RAB32 PTPN22 SP100

Column: pone.0312071.s002.xlsx-DEGs_in_TCGA-IMC
Genes (47): GPR78 CT45A1 BUB1 CLEC9A UBE2T PCLAF SELL PON1 IGIP MRO IPCEF1 CXCL5 ESPL1 ANKRD34C HPSE2 PLIN1 PARPBP KIF23 TROAP UBE2C KIF4A KIF20A PGR AURKA G6PC1 TPX2 NEK2 ARHGAP26 KIF18A BIRC5 CENPA CDK1 RACGAP1 PTTG1 CLIC5 CCNB2 P2RY13 KIF2C OGFRL1 HASPIN ACY3 DLGAP5 TARP CDCA8 OR52E2 CYP4F2 CKS2

Column: pone.0312071.s002.xlsx-DEGs_in_TCGA-IMD
Genes (49): DNM3 HDAC4 MCUB S100A11 TNFRSF12A SPTBN2 FCHSD2 CAPG LRIT2 RAP2A STEAP3 RICTOR ACVR2B EMP3 ASB13 PDPN PRLHR ZNF25 RAB34 NAP1L3 GABBR1 CD58 CBLN1 CACNG2 TIMP1 ZRANB1 CLIC1 ADPRH FAM110B CHI3L1 TTC3 BCL7A TNK2 TAGLN2 ANXA1 S100A4 ABCC3 RBSN TUB FSTL1 APOBEC3G SP100 RNF135 MSN CCSER2 CSMD3 CASP8 ZNF248 CASP4

Column: pone.0312071.s002.xlsx-DEGs_in_CGGA-IM1
Genes (49): DLGAP1 SLC39A1 GSTK1 LPAR6 RUNDC3A CFLAR INA TRIM21 TLCD3B GABRB3 GDAP1L1 NECAP2 SNAP91 CD58 SCRT1 TMEM35B NSG2 KCNJ11 EDEM2 TNFRSF1A DUSP26 GALM CPNE5 NMI SP100 LINGO1 SCAMP5 ACTL6B LPXN TMEM121B REXO2 SLC66A3 IFNGR2 NTAN1 PPCS SVOP ATCAY GNG5 CD164 JPH4 RIPK1 GIMAP2 CHRNB2 FUCA2 CTNNA1 REPS2 AMER3 SERP2 ARPP21

Column: pone.0312071.s002.xlsx-DEGs_in_CGGA-IM2
Genes (40): APOOL CIAO2B DUS1L UBQLN1 BRAF TIMM23B MYO18A USP37 RANGRF CCDC12 PSMC5 RELL1 SPSB3 MTPN GATC USP20 SMCR8 GPATCH2L CSNK1G3 PCMTD1 TRPT1 TUFM PAM16 PARP6 PIGN PRR14 SUPV3L1 TRIP12 GRB2 FTO SLC25A28 ABCB6 SELENOO EFR3B TMED7 LMBR1 DDX39B DROSHA TMEM184C DDX6

Column: pone.0312071.s002.xlsx-DEGs_in_CGGA-IM3
Genes (37): PHC3 TMEM63B ZBTB20 CGRRF1 PI4KB IMMT H1-4 TBP TMEM62 SKIC8 RHBDD1 NDUFS2 CCNDBP1 HIPK3 MISO1 VPS39 YLPM1 TSC22D1 ASH2L MARK2 TINF2 ANAPC5 PRKAB1 USF1 SPIN2B CDYL NSMCE4A H4C5 FGGY ZKSCAN1 SRGAP2 CCDC7 TJAP1 TMX2 MGA SLC8A1 PIP4P1

Column: pone.0312071.s002.xlsx-DEGs_in_CGGA-IM4
Genes (31): ATP2A2 ARNT2 AASDHPPT HINT3 ADAM15 ACVR1B SERINC1 EID1 NAA30 FEM1B PLEKHB2 ENKD1 UBQLN2 HNRNPH2 FBXW11 TSPYL4 SMIM13 SKIC2 PNMA1 FAM168B MTCP1 PAIP2 KIFBP MATR3 FBXO34 HDGFL3 STAC3 TERF2IP BLTP3B MOV10 SUCLA2

Column: pone.0312071.s004.xlsx-immunosuppresion_in_CGGA-gene_name; pone.0312071.s004.xlsx-immunosuppresion_in_TCGA-gene_name
Genes (22): CTLA4 PTPRC CD68 CD274 CD4 IL2RA LGALS9 AIF1 LAG3 CD163 FOXP3 CCR7 PDCD1 HAVCR2 MSR1 ITGAM IDO1 CD160 CD14 FCGR1A CD276 MRC1

Column: pone.0312071.s005.xlsx-different_phenotypes_in_CGGA-gene_name
Genes (34): IL15 IL10 DLL3 CCL3 SOX2 VIM SNAI1 FGF2 NEFL CSF2RA TNF CLEC11A NANOG SOX9 IL6 OLIG2 CDH2 MMP2 CD44 IL1RN IL7 SLC12A5 PROM1 ZEB2 ZEB1 SYT1 NOTCH1 GABRA1 NCOR1 SNAI2 CXCL8 PTN NES CDH1

Column: pone.0312071.s005.xlsx-different_phenotypes_in_TCGA-sampleID
Genes (36): GABRA1 MMP2 SNAI2 DLL3 IL7 PROM1 SNAI1 PTN SOX2 NEFL NES ZEB1 CLEC11A IL4 FGF2 IFNG IL1RN SLC12A5 NOTCH1 CDH2 CSF2 CD44 IL10 TNF SYT1 CXCL8 SOX9 VIM CDH1 NCOR1 OLIG2 ZEB2 IL15 CCL3 IL17A NANOG
